Paper: PMC5397337
Source: Rummagene, which extracts columns of genes from supplementary tables. Genes are given as human symbols even where the study used another organism, and not in the table's order.

Column: v1.xml-Table_3-GENE
Genes (10): PALM2AKAP2 ZUP1 RXFP1 PLEKHG1 OR4K13 OR6A2 HSPA5 PLCB1 SPINT1 ZNF256
